Source: Rummagene, which extracts columns of genes from supplementary tables. Genes are given as human symbols even where the study used another organism, and not in the table's order.

Genes (134): SLC25A15, AAAS, UBE3C, EMC3, ZEB1, USP3, UBE2G1, SWT1, ABCC4, ZFAT, AKT3, PSPC1, ATP5F1C, ARID4A, COL17A1, MBNL1, DMXL2, TMEM181, DYNC1LI2, UBAP2, KIF22, WWC3, EMSY, FLNA, MASTL, HAT1, CEP350, GAB2, FBXO33, RNF10, CCDC169, KDM4C, MRPS24, NARS1, PARP4, SP3, FKBP5, ZCCHC7, ANKRD17, EEF2, USP48, RAD18, EPHA3, BRWD3, STAT6, CNST, ASH2L, SLC8A1, SUCLG2, RAN, GOSR2, IFT46, STIL, AFF1, RPRD2, DNAH8, SEC24A, SGMS1, CAMSAP1, INTS4, TMEM138, NFATC3, FOXJ3, GPHRA, RANBP9, DENND4A, UGGT1, TLK2, POPDC1, BOLA2, THADA, TMEM245, MED1, CCDC47, JAK2, REV3L, PDE3B, STARD10, AGFG1, TTBK2, CDC14B, BBX, MCM4, ZNF358, SNX5, FOXP1, PDHX, IP6K2, CHD9, XBP1, ZNF141, CTDSPL2, ZNF609, ASH1L, JMJD1C, DGCR8, FADS2, MKLN1, CDYL, BLNK, MIB1, RPL36, FANCB, PPP4R1, NUSAP1, SUV39H2, ERBIN, WDR7, EPS15, RICTOR, NUP42, GIT2, CREBBP, SEC31A, ATP11C, ALG8, SMURF2, RPRD1B, TMEM71, B4GALT6, PHKB, PDK1, CD44, AHI1, PPP4R3A, MED24, SNX13, ELK4, FIG4, PTP4A2, SMG1, PTPN4, ZNF148, ITGB6
Column: 41598_2017_13885_MOESM2_ESM.xls-Infected_vs_Control-Unnamed_14
Caption: Dataset 1

Genes (39): KIF22, PDHX, SLC25A15, USP48, PDK1, ALG8, DGCR8, STARD10, ZNF141, IFT46, GIT2, ZFAT, WWC3, DNAH8, AAAS, GOSR2, USP3, FBXO33, FLNA, CREBBP, ANKRD17, ABCC4, SLC8A1, INTS4, JAK2, CTDSPL2, PTPN4, FADS2, WDR7, MED24, EPS15, PHKB, XBP1, IP6K2, UBE3C, CNST, PTP4A2, TMEM71, MKLN1
Column: 41598_2017_Article_13885.nxml--GeneSymbol
Caption: to TB infection, we examined the circRNAs expression profiles through microarray analysis. In total, **1**  Top 40 differently expressed circRNAs in M. tuberculosis-infected human monocyte derived macrophagesSEC. 24 AANKRD17MED24KIF22SLC8A1XBP1CTDSPL2SLC25A15GOSR2FBXO33GIT2IP6K2DNAH8UBE3CIFT46ZFATJAK2FADS2FLNAAAASZNF141PDK1PTPN4DGCR8MKLN1CNSTWDR7ABCC4WWC3INTS4USP3PTP4A2EPS15PHKBCREBBPUSP48TMEM71ALG8STARD10PDHX

Paper: PMC5651861
